Paper: PMC6021240 (part 2 of 4)
Gene lists read by software from the paper's tables and supplementary files (Rummagene). Names were converted to human gene symbols, whatever the organism studied; row order is not kept.

Column: oncotarget-09-27605-s009.xlsx-Sheet1-TOB1
Caption: relevant biological processes such as the epithelial-to-mesenchymal transition and angiogenesis (Supplementary Tables 8 and **9**)
Genes (62): ADH7 ARHGEF11 BAK1 CALML5 CASP4 CASP6 CCNB2 CCNF CDC34 CDK7 CLDN6 CLU COLQ CREBBP CRK CTNNA3 CX3CL1 CYFIP2 EDEM1 EMP1 F11 GP1BA GSK3B IFI30 IFNA8 IFNB1 IFNGR2 IGFBP3 IL12B IL18R1 IL3RA IRAK1 ITGA7 LDHB LMAN1 LPAR1 LSP1 MAP3K2 MAP3K8 MYBBP1A NDUFB8 NID2 NUDT19 PERP PEX13 PGK1 PIK3R3 PLA2G2A PLCB4 PTCRA RHOB SLA STX16 TAF12 TENT5C THBS3 TRIM21 TSPO2 TWF1 VAV3 WNT2B ZAP70

Column: oncotarget-09-27605-s009.xlsx-Sheet1-GRPEL1
Caption: relevant biological processes such as the epithelial-to-mesenchymal transition and angiogenesis (Supplementary Tables 8 and **9**)
Genes (62): CALML6 CCND2 CD74 CDADC1 CDKN1A CHRNB1 CLDN7 CRKL CROCC CSF1 CTNNB1 CYP26A1 DDX18 DDX39A DIAPH1 EDC4 ERO1A ERRFI1 ETS2 FGF6 GP1BB HRAS ID2 IDH1 IFNA1 IFNAR1 IFNG IRAK1 IRAK4 ITGA8 ITGB5 KATNB1 LDHC MAPK1 MCM5 MMP14 MYC NDUFA6 NECTIN4 NELFCD PARP14 PIDD1 PIK3R5 PLA2G2C PLCD1 PMEPA1 PPP6R2 PRDX5 PRKCA PTS RBPJ RHOB RRM2 SAT1 STAG3 STX4 SURF1 TNF UROS UTP20 WNT3 YKT6

Column: oncotarget-09-27605-s009.xlsx-Sheet1-CRAT
Caption: relevant biological processes such as the epithelial-to-mesenchymal transition and angiogenesis (Supplementary Tables 8 and **9**)
Genes (61): APAF1 CAMK2A CAV1 CD40 CDKN1B CLDN8 COX6B1 CTPS1 CTSC CTTN CXCL6 DAXX DBH DIAPH2 ECSIT EIF2AK3 F3 GP5 GPX3 HHEX HMGB2 HSPE1 IFNA10 IFNAR2 IFNGR1 INPP4B IRAK2 IRF3 ITGA9 ITGB1 JAM3 KIF5C KRT4 LMNB1 MAOA MAPK3 MCCC2 MGMT MMP3 PCK1 PEX11A PF4 PLA2G2D PLCD3 PMAIP1 PPP1CA PRC1 PRMT3 RAC1 RBPJL RPS2 S100A1 SNX2 SPEG STK25 TAF13 TRIB3 TRIM26 TRMU WNT3A XK

Column: oncotarget-09-27605-s009.xlsx-Sheet1-GBE1
Caption: relevant biological processes such as the epithelial-to-mesenchymal transition and angiogenesis (Supplementary Tables 8 and **9**)
Genes (61): ACLY ANLN ARFGEF1 BUB1B CAMK2B CDH11 CDKN1C CLDN9 CXCL13 CXCL16 DDIT3 DIAPH3 E2F3 EPB41 ETFBKMT FARSA FHL1 GLRX GP9 HAO2 HSD17B6 IDE IFNA13 IFNB1 IFNGR2 IRAK3 IRF5 ITGAV KDM3A KRAS LDHA MAPK7 MTHFD2 NDUFB5 PARP12 PCK2 PDAP1 PDGFA PDGFRB PLA2G2E PLCD4 PPM1D PRKCE RAC2 RALB RFNG RRP12 SDC4 SERPINA6 SLC25A23 SMC4 SNCA SPTBN1 TAF6 TNFRSF9 TRAF2 TRIB2 UBE2L6 USP15 VIM WNT4

Column: oncotarget-09-27605-s009.xlsx-Sheet1-SDPR
Caption: relevant biological processes such as the epithelial-to-mesenchymal transition and angiogenesis (Supplementary Tables 8 and **9**)
Genes (61): ABCB1 ACTN3 AMD1 ARF1 B2M CAMK2D CAPG CCNG2 CDK5RAP2 CDKN2A CLTA CNTN1 COXFA4 CR1 DOCK1 DUSP1 EGR1 ENPP2 EPB41L1 EPHX2 GNMT GYPA HSD17B7 IFNA14 IFNE INSL5 IRAK4 IRF7 ITGAL ITGB1 ITGB4 KIF15 L1CAM LOXL1 LTBR LYN MAP3K6 MARK3 NDRG1 NDUFS2 NMI NRAS PDHA1 PLA2G2F PLCE1 PTEN RAC3 RFC3 RUVBL2 RXRA SDCCAG8 SELENOP SLC23A2 SLC7A11 SNW1 SRPRA TAF9 TNFRSF12A TSPO WNT5A WWTR1

Column: oncotarget-09-27605-s009.xlsx-Sheet1-SCARB1
Caption: relevant biological processes such as the epithelial-to-mesenchymal transition and angiogenesis (Supplementary Tables 8 and **9**)
Genes (59): ACTG1 ACVR2A BCAR3 BCL3 BLVRB BSG CAMK2G CCND2 CDKN2B CHEK1 CLN5 CNTN2 DUSP10 DUSP6 EGF EPB41L2 EZH2 FAS FBLN5 GP1BA GTF2A2 HLA-DRA IFNA16 IFNG ITGB2 ITGB3 JUN LAS1L LIMK1 LTBP1 MCEE MKNK1 NDRG1 NDUFB1 NOCT NOLC1 PCP4 PDGFA PDHA2 PEX5 PLA2G3 PLCG1 PRDX5 PRNP RAF1 RALGDS RASA1 RCHY1 RNF31 RNPS1 SMC3 SSR1 ST3GAL4 SULT1B1 TCAP TNF TNFSF12 UBAC1 WNT5B

Column: oncotarget-09-27605-s009.xlsx-Sheet1-PEMT
Caption: relevant biological processes such as the epithelial-to-mesenchymal transition and angiogenesis (Supplementary Tables 8 and **9**)
Genes (58): ACAT2 ADAM9 AKT2 BCL10 CA1 CAMK4 CDK1 CDKN2C CFHR2 CHEK1 CNTNAP1 COL12A1 COP1 COX4I1 DUSP14 EGFR EIF2S1 EPB41L3 ERN1 GLA HACL1 HLA-C HLA-DRB1 IFNA17 IFNGR1 IL17RA IPCEF1 ITGB4 JAG1 KDM6B KIR2DL1 KRT19 LBP LDHA LDLR LIMK2 LTB M6PR MAP3K14 MGAT5 MYLK PDGFB PDHB PENK PLA2G4A PLCG2 PUS1 PXMP2 RALGDS SELENOW SERPINB2 SERPINB5 THBS1 TUBGCP2 UBE2S VPS37D WNT6 XIAP

Column: oncotarget-09-27605-s009.xlsx-Sheet1-CHCHD10
Caption: relevant biological processes such as the epithelial-to-mesenchymal transition and angiogenesis (Supplementary Tables 8 and **9**)
Genes (59): ABCG4 ALDH1A2 AUH BBOX1 BDKRB1 CA2 CASP1 CCKAR CDKN1A CDKN2D CNTNAP2 COX7C CXCL10 DGKA DUSP16 ELN ENAH ESPL1 EXOC3 FKBP14 FNTA GPD2 HLA-DRB3 HSPE1 IFNA2 IFNGR1 IFNGR2 IRF1 IRF4 ITGAV ITGB5 KIR2DL2 LCAT LGMN LIF LRRC4C LY96 MAOA MYD88 MYL3 NME1 NR1I2 NSD2 PCDH7 PDGFC PFKL PLA2G4B PLCZ1 PTEN RANBP1 RBPMS RHOA RPRM SGMS1 SMC4 SQSTM1 TIMP1 TMEM8B WNT7A

Column: oncotarget-09-27605-s009.xlsx-Sheet1-AK2
Caption: relevant biological processes such as the epithelial-to-mesenchymal transition and angiogenesis (Supplementary Tables 8 and **9**)
Genes (59): ARHGDIA B4GALT1 BSG CACNA1A CCKBR CCR5 CDH11 CFH CHEK1 CST7 CTLA4 CTNNB1 CYFIP2 DUSP2 EXOC4 EZR FADS2 FBXO6 FOSL1 GYS1 HDAC1 HLA-DRB4 HMGB3 HPGD HRH1 HTT IFNA21 IFNK IL9R ITGB6 KIR2DL3 KYNU LAMA3 MAP1S MAP2K1 MAPK1 MCM5 MKI67 MYH7 NFKB1 NR0B2 PDGFD PDK1 PFKM PLA2G4E PTEN PYGM RNMT RRM2 RXRB SLC29A2 SMAD2 TRIM14 TSPO UQCRFS1 USO1 WNT7B YES1 ZBTB17

Column: oncotarget-09-27605-s009.xlsx-Sheet1-APOE
Caption: relevant biological processes such as the epithelial-to-mesenchymal transition and angiogenesis (Supplementary Tables 8 and **9**)
Genes (59): ALDH1A3 ALDH9A1 ARHGAP27 BRDT CD38 CD40LG CDC20 CDKN1B CHEK2 CNBP COMP DBF4 DCTPP1 DHPS DUSP3 ERCC2 ESAM F11R F2 F3 FH FN1 FOXO3 GPX8 GRK2 HLA-DRB5 HMMR IARS1 IFNA4 IFNW1 IRF1 ITGB7 KIR2DL4 KLF4 LDB3 MAK MAP2K2 MAPK3 NFKBIA NR4A1 PDGFRA PFKP PLA2G5 PSMC2 RGS4 RRM2B RSU1 SDHC SMAD3 STAM2 SYNJ1 TDRD7 TFRC TLL2 TSG101 UBE2D3 WIPI1 WLS WNT8A

Column: oncotarget-09-27605-s009.xlsx-Sheet1-UQCR10
Caption: relevant biological processes such as the epithelial-to-mesenchymal transition and angiogenesis (Supplementary Tables 8 and **9**)
Genes (58): AMMECR1 ANGPT2 APOA1 ATP6V1F BST2 CD36 CLIP3 COL5A2 COX6A2 CREBBP DHX58 DNM1L DOCK4 DUSP4 F11R F2R FGF17 GAPDH GNAI1 HLA-DOA HMGCS2 HSPB1 ICAM1 IFNA5 IL10 IL11 IP6K2 ITGB8 JAG1 KIR2DL5A KLF1 LTBP2 MAP2K3 MET MSH2 NGF PDGFRB PGAM1 PLA2G6 PLK1 PNRC1 POLE4 PPIF PRDX1 PTGFR SERPINB5 SERPINE1 SMAD4 SPDEF SPOCK1 SUPV3L1 SYNJ2 TACC3 TLR7 TNFRSF12A UBE2E1 WNT8B YIF1A

Column: oncotarget-09-27605-s009.xlsx-Sheet1-TANK
Caption: relevant biological processes such as the epithelial-to-mesenchymal transition and angiogenesis (Supplementary Tables 8 and **9**)
Genes (58): ADA ADD1 ALAD ANTXR2 AQP8 BMP1 CA2 CCL2 CCL4 CDC27 CDKN1C CHP2 CLDN18 COX7A2 CUL1 DDIT3 DHRS3 DUSP5 FABP3 FGD1 GLG1 GLMN GNAI2 GSR IFNA6 IKZF4 IL10RA IL11RA KCNN1 KIAA0930 KIF2C KIR2DS1 LAMA1 LMAN1 MAP2K4 MCM2 MYC NCK1 NTRK1 OPTN PARP9 PGAM2 PLCB1 PLCG1 PTGIR PTPN21 RHOA SAC3D1 SATB1 SERP1 SERPINE1 SLC6A12 SORD STAT2 TCF7 TPI1 VPS37B WNT9A

Column: oncotarget-09-27605-s009.xlsx-Sheet1-ANGPTL4
Caption: relevant biological processes such as the epithelial-to-mesenchymal transition and angiogenesis (Supplementary Tables 8 and **9**)
Genes (56): AP3S1 CD55 CDKN2C CHRM1 CHST2 DBF4 DIO1 DKC1 DLGAP5 DUSP6 FGD3 GBP4 GCH1 GNAI3 GPD1 GSTK1 GTF2F1 GUCY1A1 HLA-A HLA-F HMOX1 IFNA7 IL10RB IL1A IL32 IL6 IMP4 INCENP IRAK4 KAT2B KIR2DS3 KRT8 LAMA2 MAL2 MAP2K6 MMP14 MYL7 NCK2 NT5C3A PGAM4 PIK3CA PLCB2 PLCG2 PNPT1 PRKAR2B PSMB9 SELENOP SESN1 SUCLG1 TCF7L1 TIMP2 TNFSF9 TRIB3 UBA7 WNT9B YIPF6

Column: oncotarget-09-27605-s009.xlsx-Sheet1-ACO2
Caption: relevant biological processes such as the epithelial-to-mesenchymal transition and angiogenesis (Supplementary Tables 8 and **9**)
Genes (56): ABCG4 ACO2 APOBEC3G ARFIP1 ARHGAP5 AURKB BTG2 CABP1 CALCRL CD9 CDKN1B CHRM2 CHST3 CREG1 CSF2 DHRS7 DUSP7 E2F1 EIF4EBP1 FGF1 GJA1 GRWD1 HCLS1 HLA-B HLA-E IFI44L IFNA8 IL11 IL1B ITGB5 KIR2DS4 KLK8 LAMA3 LEPR LIFR MAP2K7 NARF NDUFS6 NFAT5 NFIL3 PGK1 PIK3CB PLCB3 PPP3CA RCAN1 RFC4 RGS16 SESN2 SLC25A4 SNAPC4 TCF7L2 TIAM1 TMPO TRIM25 TSC1 ZIC2

Column: oncotarget-09-27605-s009.xlsx-Sheet1-FAH
Caption: relevant biological processes such as the epithelial-to-mesenchymal transition and angiogenesis (Supplementary Tables 8 and **9**)
Genes (57): AAAS ALDH8A1 ANP32E APC APOD APOM BCKDHB CBL CBR1 CD2 CDC25A CDK2 CHRM3 CHRNA1 CSF3 DUSP2 DUSP8 DUT E2F2 EIF4A1 FANCC FCN1 FGF10 GCLM GSN HLA-C HMGCS1 HRAS IL11RA IL1R1 JUN KIR2DL1 KIR2DS5 LAMA4 LAMC2 MAP3K7 NDUFA7 NFATC1 PAPSS2 PGK2 PIK3CD PLCB4 PLPP1 PPARG PPP3CB PRDX1 PRKAB1 PROP1 PSME1 RP2 SESN3 SPP1 TGFB1 TIMP1 TIMP3 TP53I11 UNG

Column: oncotarget-09-27605-s009.xlsx-Sheet1-ACLY
Caption: relevant biological processes such as the epithelial-to-mesenchymal transition and angiogenesis (Supplementary Tables 8 and **9**)
Genes (56): ALDH2 APC2 BMP2 CCL5 CD9 CHRM5 CITED2 DMAC2L DUSP9 E2F3 EHD1 EIF2S1 FBXO7 FGF11 FH GLDC GOT1 GPR132 GRHPR GZMK HLA-DMA IDI1 IGSF5 IL12A IL13 IL1R2 KIR2DL2 KIR3DL1 LAMA5 LEF1 LGALS7 MAP3K8 MPHOSPH10 NASP NET1 NFATC2 NR3C2 NRAP PGM1 PIK3CG POLR1H PPP3CC PRKACA PSMA4 QSOX1 ROM1 SFN SSPN STEAP4 STOM TGFB2 TOR1AIP2 TRAF1 TRIP13 TSPAN8 WARS1

Column: oncotarget-09-27605-s009.xlsx-Sheet1-IFNGR1
Caption: relevant biological processes such as the epithelial-to-mesenchymal transition and angiogenesis (Supplementary Tables 8 and **9**)
Genes (54): ABCA6 ACOT2 AXIN1 BMPR1B CASP1 CEP170 CHRNA7 CMKLR1 COL3A1 CTNNA1 CXCL3 DST E2F4 ECSIT EPSTI1 FAS FGF12 GUCY1A1 H1-0 H2AX HLA-DMB HRAS HSD11B1 IER2 IL12B IL2RA IL4R KIR2DL3 KIR3DL2 LAMB1 LRPPRC MAPK1 NDUFV2 NFATC3 PATJ PDGFB PGM2 PIK3R1 PPP3R1 PRKACB PRKCB RFC4 RPS3 SERPINE1 SHISA5 SLC29A2 SOCS1 STAG1 STX5 TATDN2 TGFB3 TGFBRAP1 TIMP3 TPI1

Column: oncotarget-09-27605-s009.xlsx-Sheet1-SLC5A6
Caption: relevant biological processes such as the epithelial-to-mesenchymal transition and angiogenesis (Supplementary Tables 8 and **9**)
Genes (56): AMPH AXIN2 CD99 CLU COL5A1 CYSLTR1 E2F5 EGF ELOVL6 FASLG FGF13 G0S2 GINS2 GNA14 GPX1 HEBP1 HLA-DOA HMMR IL12RB1 IL3 ITPA JAM2 KCNH1 KIR2DL4 KLRC1 LAMB2 MAPK10 MVP NAT1 NFATC4 NFKBIZ NLRP3 OXA1L PDK2 PIK3R2 PKLR PLK2 PPP3R2 PRKACG RABGAP1 REL RETSAT SCAF11 SCRN1 SIAH1 SLC35B1 SNRPG SRP19 STARD4 TGFB1 TGFBR1 TMEM176B TXNIP UBA7 VCAM1 XPOT

Column: oncotarget-09-27605-s009.xlsx-Sheet1-JAGN1
Caption: relevant biological processes such as the epithelial-to-mesenchymal transition and angiogenesis (Supplementary Tables 8 and **9**)
Genes (55): ABCC8 ADGRA2 ASNS BCL10 CACYBP CASP1 CASP10 CCN1 CCND3 CFLAR CTNNB1 CYB5R1 CYSLTR2 DCC E2F8 EGFR EIF4E EP300 FADS1 FBXO5 FGF14 FLNB FSCN1 GJA5 HBD HLA-DOB IL12RB2 IL15RA IL3RA IL4R JAM3 KARS1 KATNIP KIR2DL5A KLRC2 LAMB3 LOX LSM4 MAP3K8 MAPK11 MDH2 MIOS NDUFC1 NGEF NUDT21 PHB2 PIK3R3 PKM POM121 PRKCA PSME2 SEC31A STEAP3 TGFBR2 TLR6

Column: oncotarget-09-27605-s009.xlsx-Sheet1-EPHX2
Caption: relevant biological processes such as the epithelial-to-mesenchymal transition and angiogenesis (Supplementary Tables 8 and **9**)
Genes (55): ADORA2B ARAP3 B2M BRCA1 BRF2 BUB1B CA2 CAMK2A CHAC1 CITED2 CLN6 CLTC COL16A1 CP DRD1 EDIL3 ELK1 ESPL1 FGF16 HLA-DPA1 HSP90AA1 IGF2R IL13 IL4 IQGAP2 ITGA4 KIR2DS1 KLRC3 KRAS LAMB4 LAPTM5 LRP1 MAPK12 MXD1 MYF6 NRAS NUDT4 PECR PF4 PIK3R5 POLQ PRKCB PSMD14 RCHY1 RIPK2 RRAD SEMA5A SNCB SSB THBS1 TMEM97 TP53 TPI1 UQCR11 VAMP7

Column: oncotarget-09-27605-s009.xlsx-Sheet1-IDH3G
Caption: relevant biological processes such as the epithelial-to-mesenchymal transition and angiogenesis (Supplementary Tables 8 and **9**)
Genes (53): BCKDHB CALD1 CAMK2B CAT CD37 CD38 CDC25B COL1A2 COL2A1 CSF2 CTSD DRD5 EIF4H ELK4 EZH2 FBXO9 FGD4 FGF17 FZR1 GCH1 GCK GNAI2 HLA-DPB1 IL13RA1 IL4R KIR2DS3 KLRD1 LAMC1 LLGL1 LPIN2 MAPK13 MYBL2 MYH2 NDUFA5 NFKBIE NIBAN1 NRP1 PAPOLA PCNA PER2 PEX12 POLE3 PPP3CA PRKCG PSMA4 RAB4A RFC5 SCAMP3 STC2 TGFB2 TNFRSF10B TRIM5 TSC2

Column: oncotarget-09-27605-s009.xlsx-Sheet1-GPX3
Caption: relevant biological processes such as the epithelial-to-mesenchymal transition and angiogenesis (Supplementary Tables 8 and **9**)
Genes (53): ABR ACSL4 AIFM3 AP2B1 C1S CAB39L CAMK2D CAT CD79A CS CSRP2 EDNRA FAH FAS FGF18 FGF22 GADD45A HLA-DQA1 IL13RA2 IL5 IL6 INSIG1 JUN KIR2DS4 KLRK1 LAMC2 LLGL2 MAGEE1 MAPK12 MAPK14 MKLN1 NR4A3 NTN1 OLR1 PDIA5 PDK3 POLD1 PPA1 PPP3CB PRKG1 PTGS2 RAD21 RAD23A RPS27L S100A9 SAC3D1 SLC22A2 SLC26A2 SRSF3 TGFBI TP53 UGT2B17 UROS

Column: oncotarget-09-27605-s009.xlsx-Sheet1-ELMOD3
Caption: relevant biological processes such as the epithelial-to-mesenchymal transition and angiogenesis (Supplementary Tables 8 and **9**)
Genes (51): ATP6V1G1 CAMK2G CCT4 CD38 CIDEA CLP1 CPAP CTSZ CYP2S1 EDNRB FASLG FBLN1 FGF19 FYN GADD45B GNMT HLA-DQA2 HPRT1 IDH2 IL15 IL5RA INHBB KIR2DS5 KRAS LAMC3 LAP3 MAPK3 NABP1 NCF2 NTN3 PALS1 PGAM2 PHLDA1 PLAUR PPFIA4 PPP1CA PPP3CC PRKG2 PTGER2 PTK2 RAB22A RACGAP1 RB1 RECQL SMS SOCS1 STMN1 TP53AIP1 WAS YKT6 YWHAH

Column: oncotarget-09-27605-s009.xlsx-Sheet1-ORM1
Caption: relevant biological processes such as the epithelial-to-mesenchymal transition and angiogenesis (Supplementary Tables 8 and **9**)
Genes (52): ABCA9 ABCC5 ACAA1 ACVRL1 AP3B1 ATP5PB AURKA BRPF3 CCN2 CCND1 CKS1B CSF3R DHX29 DLK2 DUSP3 EGFR ELANE FGF1 FGF2 GADD45G HLA-DQB1 IER5 IL15RA IL6 ITGAE JUP KIR3DL1 LAMP3 LAT LDHA LSM1 MAPK8 MIA MYOG NCK1 NME4 NTN4 PPP1R15A PPP3R1 PRKX PXN RAP1GAP RELN SEMA3B SGCB SUV39H1 TFDP1 TMCC2 TP53I3 WDR37 ZMIZ1 ZNF639

Column: oncotarget-09-27605-s009.xlsx-Sheet1-RETSAT
Caption: relevant biological processes such as the epithelial-to-mesenchymal transition and angiogenesis (Supplementary Tables 8 and **9**)
Genes (54): ACSL5 ACTN2 BLVRA CCND2 CENPF CLCN2 CRYZ ECM1 EIF2S2 ERBB2 FBP1 FGF10 FGF20 GBP4 GNAI1 GSK3B HCCS HGF HLA-DRA HMGCR HSP90B1 IL19 IL1B IL6R KIR3DL2 KPNA2 LCK MAFF MAGI1 MAPK9 MUC1 MYC MYH4 NTNG1 PIM1 PLAT POLH PPP3R2 PRIM1 PRIM2 RAC1 RAF1 SDAD1 SDC1 SGK1 SHC2 SLC4A7 SOD2 SPI1 TNFSF9 TP73 TPD52 WNT16 ZMIZ1

Column: oncotarget-09-27605-s009.xlsx-Sheet1-ESRRA
Caption: relevant biological processes such as the epithelial-to-mesenchymal transition and angiogenesis (Supplementary Tables 8 and **9**)
Genes (54): ABCA2 AEBP1 AGO2 ATP6V1H CCND3 CDA CDK4 CLU COL11A2 CXCR4 E2F1 EIF4A2 ERBB3 FGF11 FGF21 GAPDH GATA1 GEM GYPC HADHB HDAC1 HLA-DRB1 IL2 IL4 IL7 INSIG1 KIF20B KIR3DL3 LAMA2 LCP2 LONP2 MAGI2 MAP3K7 MAPKAPK2 MERTK MSH2 MYD88 NCOA7 PAK1 PMP22 PRKACA RAB40C RAC2 RBP4 RDH16 RELA SDC2 SLC35B2 SLC6A14 SOS1 TNFRSF21 TSC2 UGP2 VPS28

Column: oncotarget-09-27605-s009.xlsx-Sheet1-HIBCH
Caption: relevant biological processes such as the epithelial-to-mesenchymal transition and angiogenesis (Supplementary Tables 8 and **9**)
Genes (54): ATF3 ATP5PD ATXN2 CDKN3 CDON CER1 CHAF1A DDIT4 DHCR24 DHFR EIF4E ERBB4 ERCC5 FDPS FGF12 FGF22 FSTL3 GADD45A GBF1 GCKR HBEGF HDAC2 HLA-DRB3 HPGD IL15 IL20 IL7R INMT ITGB1BP2 KLRC1 LAYN LY96 MAGI3 MAP2K1 MT3 NFKB1 PAK2 PIK3R5 PRKACB PYY RAC3 RBM38 SACS SDC3 SNRPD3 SOD2 SOS2 STAT2 TMEM140 TNFAIP6 TNFRSF21 TSG101 WASF2 ZMAT3

Column: oncotarget-09-27605-s009.xlsx-Sheet1-SUCLG1
Caption: relevant biological processes such as the epithelial-to-mesenchymal transition and angiogenesis (Supplementary Tables 8 and **9**)
Genes (51): ABCA8 ACKR3 AFDN ALB ANKH ATAD2 CASP7 CD74 CDA CDH13 CHD8 CPA1 CTSS CXCL10 DHCR7 F2R FGF13 FGF23 FLT4 GRB2 HLA-DRB4 IARS1 IL20RA IL7R IL9R KLRC2 KRT18 LGALS3 MAP2K2 MEF2C MYH10 NFIL3 NFKBIA NOLC1 NT5E PAK3 PDHA1 PFN1 PIK3R3 PPP1R2 PRDX2 PRKACG PSMD1 RAF1 SDC4 SLA SLC12A3 SRC TPM2 UGDH USP11

Column: oncotarget-09-27605-s009.xlsx-Sheet1-STAT5A
Caption: relevant biological processes such as the epithelial-to-mesenchymal transition and angiogenesis (Supplementary Tables 8 and **9**)
Genes (51): ALCAM CACNA2D1 CAV2 CD47 CENPE CNN2 DDIT3 DDX10 EGFR FADS1 FGF14 FGF3 FLT3LG GMPR GNA11 GNAI3 GSPT1 GSTZ1 HLA-DRB5 IL18 IL20RB IMMT INHBA IRF1 ITGA1 KLRC3 LUM MAPK1 MPDZ MTHFD1 NDUFA8 NOS1 NOTCH2 PAK4 PFKM PIK3CA PLK2 PRKAR1A PRSS36 RACK1 RHOB RNF123 RPA1 SH2D2A SLC2A3 SPON1 SPP1 TAF1C TJP1 YBX2 ZNF76

Column: oncotarget-09-27605-s009.xlsx-Sheet1-ITGA7
Caption: relevant biological processes such as the epithelial-to-mesenchymal transition and angiogenesis (Supplementary Tables 8 and **9**)
Genes (52): ADH7 ATP1A1 BAK1 BHLHE40 BMP2 BUB3 CCN1 CCND2 CHP2 CKM CNN3 CYTH2 DAB2 DIO1 DLD DNTT FABP5 FGF16 FGF4 GABBR1 GEMIN4 GNA14 GOT2 HLA-E IDH3B IL21 ITGA2 KLRC4 LMNA MAPK3 MINPP1 PAK6 PALS1 PFN1 PIK3CB PLA2G12A PRF1 PRKAR1B PSMA3 RET SHC2 SRF STMN1 STS SV2A SYNJ2 TAOK2 TARBP2 TCL1A TGFB1 TUBA1A UCHL5

Column: oncotarget-09-27605-s009.xlsx-Sheet1-MRAP
Caption: relevant biological processes such as the epithelial-to-mesenchymal transition and angiogenesis (Supplementary Tables 8 and **9**)
Genes (52): AMIGO2 BNIP3 CD82 CPA3 CPB1 CREBBP CRYGD CSF2 DHRS1 EGR2 EMP3 FGF17 FGF5 FUCA1 GADD45B GNA15 GZMB HLA-F IGFBP3 IGFBP7 IL12RB1 IL21R ITGA2B KLRD1 MAPK10 MDH1 MICA MID1 MRAS OPA1 PABPC4 PAK5 PDLIM3 PIK3CD PLEK2 POLH PRKAR2A PROCR RXRA S100A11 SLC38A2 SMAD7 SMARCC1 SMC1A SPHK1 SV2B TARS1 TIPIN TNS1 TRAF1 TUBA1B YKT6

Column: oncotarget-09-27605-s009.xlsx-Sheet1-PLIN2
Caption: relevant biological processes such as the epithelial-to-mesenchymal transition and angiogenesis (Supplementary Tables 8 and **9**)
Genes (53): ALDH18A1 BASP1 CACNA1H CALR CCT5 CDK2 CETN2 CPEB2 CRAT CSNK2A1 CTSE DCN EPCAM FDXR FGF18 FGF6 GNAL H2AC25 HLA-G HMGCS1 IGF2 IL22 IL2RA IL7 ILF3 INSIG1 ITGA3 ITGB1BP1 KLC1 LCLAT1 LCP2 LGMN MAD1L1 MAGIX MAP1B MDK MICB MYH1 P2RX4 PIK3CG PLXNA1 PRKAR2B RNF4 SLC25A11 SOCS3 SPHK2 SV2C TK1 TNFSF9 TUBA1C USP13 VNN1 ZW10

Column: oncotarget-09-27605-s009.xlsx-Sheet1-CYC1
Caption: relevant biological processes such as the epithelial-to-mesenchymal transition and angiogenesis (Supplementary Tables 8 and **9**)
Genes (51): ARHGDIG ARID5B ATP5ME CDC7 CDCA8 CNDP2 CSNK2A2 DDIT4 DMTN DNAJA1 ETFDH FGF19 FGF7 GALC GNAQ GSN ICAM1 IFI30 IFNB1 IL22RA1 IL3RA INPPL1 ITGA4 ITGA5 LY6E MAD2L1 MARK4 MYH10 NCR1 NFIL3 NMUR1 NR1H4 PIK3R1 PLXNA2 POLD1 PRKX PRPS2 PTPN11 SIAH1 SLC2A6 SOCS1 SQLE SRC TENT4A THBS1 THEM4 TP63 TTR TUBA3C VRK1 ZEB1

Column: oncotarget-09-27605-s009.xlsx-Sheet1-ALDH2
Caption: relevant biological processes such as the epithelial-to-mesenchymal transition and angiogenesis (Supplementary Tables 8 and **9**)
Genes (52): ACP1 ADAM10 ARL8A CACNG1 CALML5 CANT1 CASP5 CD36 CDC14B CDKN2A CLDN6 CSNK2B CYFIP1 DDIT3 DLGAP5 ESPL1 FGF2 FGF8 GNAS HDGF HSPA4L HSPA9 ICAM2 IGFBP5 IL12RB1 IL22RA2 IL2RB INCENP IRF2 ITGA5 KLF1 LTA MAD2L2 MGP MYH11 NCR2 PDHB PIK3R2 PLXNA3 PTEN PTGER4 PTPRJ RELA RETSAT RIT1 SLC25A19 SLC6A6 SNAP25 SULT1A1 THBS2 TUBA3D VEGFA

Column: oncotarget-09-27605-s009.xlsx-Sheet1-RNF11
Caption: relevant biological processes such as the epithelial-to-mesenchymal transition and angiogenesis (Supplementary Tables 8 and **9**)
Genes (51): ACE ARPC2 ATIC ATP5MF BCL2 CCR1 CDK7 CEP57 CHKA CKS1B CSF1 CTBP1 DUSP5 DYRK1A ECI2 EPHX1 FETUB FGF20 FGF9 FOS GRIN1 ICAM3 IFI30 IL23A IRF1 ITGA6 KRT1 MCM2 MKNK2 MYH13 NCAPD2 NCR3 NFYA OVOL1 PDE4B PIK3R3 PLXNB1 PPFIA4 PRPF31 RAB5A RIPK1 SEC11A SLC29A1 SMAD7 STAT4 THBS3 TLR1 TNFAIP8 TUBA3E VEGFA XPO7

Column: oncotarget-09-27605-s009.xlsx-Sheet1-ALDOA
Caption: relevant biological processes such as the epithelial-to-mesenchymal transition and angiogenesis (Supplementary Tables 8 and **9**)
Genes (51): ABHD4 BCAR3 CCT2 CD7 CNTFR CPQ CROT CRYGC CTBP2 CXCL1 CYP1A1 CYP51A1 DGCR8 EIF4A3 EXO1 FGF21 FGFR1 FGL2 GOLGA4 GRIN2A ICOS IL15 IL23R ITGAM LPAR1 MB MCM3 MKRN1 MTHFR MYH14 NDUFB7 NEK7 NFAT5 NFYB PIK3R5 PLXNB2 PPP2R1B PRRX1 RANBP1 RBPJ RDH11 RXRG SDHD SERPINB2 SOD1 SRC THBS4 TNF TUBA4A UXT XRCC5

Column: oncotarget-09-27605-s009.xlsx-Sheet1-SULT1A1
Caption: relevant biological processes such as the epithelial-to-mesenchymal transition and angiogenesis (Supplementary Tables 8 and **9**)
Genes (51): ABCB11 ACSL5 ALDH1A1 ARHGAP4 ATP6V1F C3AR1 CAB39L CDK5R1 CNP CTNNB1 DPYSL4 ENTREP1 FGF22 FGFR2 FGL2 GAD1 GPD1L GRIN2C H2AJ H2AZ1 HLA-DOB ICOSLG IDH2 IL24 IRAK2 ITGB3 KARS1 LCK MCM4 MRE11 MYH15 NFATC1 NFIL3 NFYC OSTF1 PBX2 PLA2G2A PLXNB3 POP4 PRNP PTK2 RAC1 RAD51 SEC24D SMOX SPHK1 SPOP TNC TNFRSF10A TUBA8 WNT5A

Column: oncotarget-09-27605-s009.xlsx-Sheet1-DDT
Caption: relevant biological processes such as the epithelial-to-mesenchymal transition and angiogenesis (Supplementary Tables 8 and **9**)
Genes (51): ACTN1 AKR1C2 AP1G1 ARPC3 ATOX1 CCL23 CD8A CDC42EP4 CDO1 CTNNBIP1 CXCL9 DEK EEF1AKMT1 ENO1 ENO2 ERO1A F3 FGF23 FGFR3 GRIN2D HK1 HSDL2 IL26 ITGA4 KIF4A KIT MAPK14 MCM5 MTX2 MYH2 MYOT NFATC2 PDIA3 PEX11G PLXNC1 RELA RIPK2 SCHIP1 SDC1 SERPINE1 SURF1 TCEA2 TENT5A TFDP1 TFDP2 TNFRSF10B TNN TRAF1 TRAF4 TUBAL3 UGT2B17

Column: oncotarget-09-27605-s009.xlsx-Sheet1-SDHB
Caption: relevant biological processes such as the epithelial-to-mesenchymal transition and angiogenesis (Supplementary Tables 8 and **9**)
Genes (51): ALDOA CADM1 CCND1 CD44 CEBPG CELSR2 CTSF CUL1 DTNA EIF4G2 ERBB2 FGF3 FGFR4 GRM1 HMGCS1 HMOX1 ICAM1 IDI1 IFNL2 IL4R ITGA6 KITLG LMNB1 MAP4K2 MAPK1 MCM6 MEF2D MMP14 MXI1 MYH3 NFATC3 NUP155 OPTN PIK3CA PITX2 PLOD2 PNP PPP3CA PSME1 PUS1 RIPK1 RPS6KA3 SASS6 SLCO1A2 TKFC TLR8 TNFRSF10C TNR TRIB1 TUBB VDAC3

Column: oncotarget-09-27605-s009.xlsx-Sheet1-CD151
Caption: relevant biological processes such as the epithelial-to-mesenchymal transition and angiogenesis (Supplementary Tables 8 and **9**)
Genes (50): ADA ALDH1A1 BAG3 CCL4 CMTR1 CXXC4 CYB5B DUSP1 FGF4 FN1 GOSR2 GRK5 GRM5 HBB ID2 IER3 IER5 IFNL3 IGF1 IL7 ITGA8 ITGAV KIF22 KLK7 KPNB1 LATS1 MCM7 MDH1 MMRN1 MYH4 NAT8 NCK1 NFATC4 NPTXR P2RX7 PCOLCE PPP3CB PSME2 PTEN SDHC SERPINA6 SMTN SPP1 TIPARP TMPRSS6 TNFRSF10D TNXB TSC22D1 TUBB1 XPOT

Column: oncotarget-09-27605-s009.xlsx-Sheet1-SLC27A1
Caption: relevant biological processes such as the epithelial-to-mesenchymal transition and angiogenesis (Supplementary Tables 8 and **9**)
Genes (51): ARL4C ATP5MC2 BCL2L10 BIRC2 CALB2 CD1D CD47 CDKN1A CLN8 CPM CTNNAL1 CXCL11 DAAM1 DUSP1 EIF2S3 FGF5 GIT1 GREM1 GRPR GZMB IFNLR1 IL2RG ISG20 ITGA9 JPT1 KDELR3 MDM2 MME MOSPD1 MYH6 NCS1 NME3 NRAS OPHN1 PDLIM5 PPP3CC PSME3 RPS6KA3 SHMT2 SLC11A2 SRM SSR3 STAT1 SULT1B1 TAX1BP3 THNSL2 TMEM100 TNFRSF1A TUBB2A UNG VTN

Column: oncotarget-09-27605-s009.xlsx-Sheet1-BCKDHA
Caption: relevant biological processes such as the epithelial-to-mesenchymal transition and angiogenesis (Supplementary Tables 8 and **9**)
Genes (51): CCL7 CD19 CD2 CEBPB CHRNG CNP CNTN1 CSF1 DAAM2 DCPS DNAJC13 EDN2 FGF6 GAA GABARAPL1 GCDH GNA12 GTF3C5 HRH1 IFNL1 IMMT ITGAL ITGB1 LBR LITAF LPAR6 MS4A1 MYC MYH7 NR1I2 PAK1 PFN1 PLAUR PPP3R1 RCE1 RDH11 RFX5 SELL SLC25A37 SMC1A STAM TAB1 TMEM50A TNFSF10 TSC22D1 TUBB2B TXNRD1 UBA2 VLDLR VWF WASL

Column: oncotarget-09-27605-s009.xlsx-Sheet1-C3
Caption: relevant biological processes such as the epithelial-to-mesenchymal transition and angiogenesis (Supplementary Tables 8 and **9**)
Genes (51): ABCA1 ACTB ADAMTS1 AMACR CALM1 CAV1 CCNE1 CNOT2 COL5A3 CTBP1 DKK1 FASLG FGF7 G6PD GADD45G GALK1 GC GCH1 GNA13 GPD2 GRINA HRH2 HUS1 IL11 IL2RA ITGAM KPNB1 LTB MAP3K11 MAPK6 MDH2 MOV10 MYH7B NR4A2 NT5C ORC1 P2RY2 PIK3CA PPP3R2 RFXANK RGS16 SLC30A1 TAB2 TFRC TM7SF2 TMBIM6 TNFAIP6 TP53 TPD52L1 TSPAN4 TUBB3

Column: oncotarget-09-27605-s009.xlsx-Sheet1-LEP
Caption: relevant biological processes such as the epithelial-to-mesenchymal transition and angiogenesis (Supplementary Tables 8 and **9**)
Genes (51): ABCA1 ABCA4 ABCB6 ACTG1 AK1 ALDH3A1 BID CASP8 CBX8 CD36 CD40LG CD44 CDCA3 COL11A1 DKK2 DOCK9 EFNA1 FGF8 GNG12 HRAS HSD11B2 HSPB2 HTR2A HYCC2 IL17RB IL2RB ITGAV KIF20B MMP2 MYH8 NCOA4 NDC80 NHERF1 NOD1 ORC2 PIK3CB PSMA7 PTK2 RFNG RFXAP RHOB SHC1 SLC25A3 SNAP23 SOS1 STAB1 TBK1 THPO TRADD TUBB4A VCAN

Column: oncotarget-09-27605-s009.xlsx-Sheet1-ADCY6
Caption: relevant biological processes such as the epithelial-to-mesenchymal transition and angiogenesis (Supplementary Tables 8 and **9**)
Genes (49): ABL1 ACTN1 AKAP12 ASF1B ATP6V1D CD36 CDC42BPA CDH8 CES1 DAPP1 DKK4 FFAR2 FGF9 GPR4 GSN GTF2H1 HTR2B HTRA1 IL2RA IL2RG INHBA ITGB1 KRT13 KYNU MYH9 ORC3 PIK3CD POLG2 PTH1R RAB1A RAC1 SCN1B SGCA SLC22A5 SLC35B2 SLC6A8 SOD1 SPCS3 TAP1 TICAM1 TNF TOP1 TRA2B TRAF2 TTR TUBB4B TXNIP VDAC2 WSB1

Column: oncotarget-09-27605-s009.xlsx-Sheet1-ELOVL6
Caption: relevant biological processes such as the epithelial-to-mesenchymal transition and angiogenesis (Supplementary Tables 8 and **9**)
Genes (50): ACTN2 ATP1A3 B4GALT5 BDKRB2 CDK13 COX5A DVL1 EBP EFNA3 ERCC3 FGF2 FGFR1 GLA GP2 H2AX HCLS1 HRAS HTR2C IL3 IL6ST ITGB2 MYL10 NLRP3 ODC1 ORC4 PDHB PDS5B PIK3CG PLAU POLA2 PROK2 PTBP2 RAC2 RASGRP1 SCD SHMT2 SLC23A1 SLC25A28 TAP1 TAP2 TFRC TIAM1 TICAM2 TKTL1 TPO TUBB6 UBE2D3 VDAC2 XIAP ZFP36L1

Column: oncotarget-09-27605-s009.xlsx-Sheet1-LTC4S
Caption: relevant biological processes such as the epithelial-to-mesenchymal transition and angiogenesis (Supplementary Tables 8 and **9**)
Genes (47): ACADM ACTN3 APRT ATP6V1B1 ATXN1 CAB39 CALCOCO1 CCND3 CD207 COX7A1 DVL2 EPB41L2 FGFR2 GNAI3 HTR4 HYAL2 IGF1R IL3RA INS ITGB7 KIF1B LRRFIP1 MYC MYL12A NAP1L2 NUDT12 ORC5 PA2G4 PIK3R1 PLAT PNO1 PTK2B PYGM RAC3 RCL1 SDC1 SELL SFMBT1 SLC1A4 SNTB1 SRSF1 TAPBP TDO2 TIMELESS TIRAP TMEM176B USP14
